Paper: PMC3588488
Gene lists read by software from the paper's tables and supplementary files (Rummagene). Names were converted to human gene symbols, whatever the organism studied; row order is not kept.

Column: e-69-0o378.pdf-2-Unnamed_0
Genes (9): F2, C12orf57, C3, C2, C6, TBL1XR1, C4A, C5, HMX1
